Paper: PMC3315207
Source: Rummagene, which extracts columns of genes from supplementary tables. Genes are given as human symbols even where the study used another organism, and not in the table's order.

Column: supp_dds021_dds021supp_table6.txt--Gene_Symbol
Caption: Supplementary Data
Genes (191): A4GALT, ABHD10, ACTR6, ADGRG1, AFTPH, AGMAT, AHI1, AKR7A2, ALDH6A1, APOBR, ARF4, ARMC10, ATP1A1, ATP5ME, ATP5MG, ATP5PD, ATP6V0D1, ATP6V1C1, ATP6V1E2, BCL11B, C9orf43, CAPN12, CCNG1, CD2, CD3D, CD3E, CD3G, CD48, CD5, CD7, CD8A, CD96, CDV3, CELSR1, CIAO3, CLEC4G, CNOT6L, COLEC11, CSF2, CST7, CTRL, CTSL, CTSW, CWF19L2, CXCL13, CXCL8, CYP27B1, CYP2E1, DDIT4L, DDX54, DERL2, DIP2B, DNAJB6, DTX3L, EIF3H, EIF3K, EZH2, FGFBP2, GATB, GBE1, GNLY, GOLPH3, GPATCH1, GPR68, GRK4, GYG1, GZMA, GZMB, GZMH, GZMK, H2AC21, HES1, HMGCL, HSBP1, IFT57, IL10RA, IL23R, IRF2BP1, ITGAL, ITK, JAML, KCND2, KLHDC9, KLHL9, KLRB1, KLRD1, KRAS, LAMA2, LAMC1, LAT, LCE3A, LCP2, LRBA, LRRN3, LY6G6C, MAGOH, MAN1C1, MANEA, MBD2, MCL1, MGAT2, MPV17L, MRPL44, MRPL54, MST1, MTSS1, MUC1, NDFIP1, NELL2, NGDN, NRG1, NTPCR, NUDT2, PABPC1, PAPLN, PARP9, PCGF3, PER1, PEX7, PGLS, PHOSPHO2, PIDD1, PIEZO2, POGZ, POLH, POLR3H, PPP2CA, PPP3CC, PRF1, PRPF19, PTGER4, PWP1, QRICH2, QTGAL, RAB29, RAP1GDS1, RBM12B, RNF213, RPL36, RPRML, RPS19BP1, RPS2, RPS3A, RSRC2, SAC3D1, SDHAF4, SELENOS, SFT2D3, SLA, SLC16A9, SLC1A4, SLC27A2, SLC4A2, SLC61A1, SNTB1, SOCS5, SPG11, SPOCK2, SPPL2A, SQLE, SRSF2, TAF2, TAMALIN, TFB1M, TGFBR2, TMEM256, TNFRSF25, TNFSF10, TNPO3, TPCN2, TRAM1, TRMO, TSHZ2, TSPAN5, TTC1, TXNRD1, TYW2, UFD1, VDAC1, VPS37D, XPC, XYLT2, YIPF1, ZBED2, ZBTB3, ZFP1, ZNF343, ZNF404, ZNF550, ZNF626, ZNF91

Column: supp_dds021_dds021supp_table2.xls-Sheet1-Gene_or_Genes_Surrounding_SNP
Caption: Supplementary Data
Genes (9): AOX1, C8A, FIG4, FYB2, LUZP2, OR51B5, PLPP3, PRKAA2, S100B
